Paper: PMC12732482
Source: Rummagene, which extracts columns of genes from supplementary tables. Genes are given as human symbols even where the study used another organism, and not in the table's order.

Column: ijms-26-12030.nxml-Table_3-Gene_Name
Genes (6): GMPS, POLB, POLD1, POLH, POLI, POLK
